Paper: PMC11562710
Gene lists read by software from the paper's tables and supplementary files (Rummagene). Names were converted to human gene symbols, whatever the organism studied; row order is not kept.

Column: 12935_2024_Article_3559.nxml-Table_1-Factors
Genes (5): BECN1 CISD2 MCF2L MELK TRIB2

Column: 12935_2024_Article_3559.nxml-Table_2-Factors
Genes (7): ABCC5 DAZAP1 DUSP4 EZH2 FASN FNDC5 MT1G
